Paper: PMC11483105
Gene lists read by software from the paper's tables and supplementary files (Rummagene). Names were converted to human gene symbols, whatever the organism studied; row order is not kept.

Column: btae568_supplementary_data.pdf-0-Gene
Genes (16): ABI3BP ACAN CHI3L1 CLEC3A COL10A1 COL2A1 CRTAC1 FGFBP2 FN1 FRZB IBSP IGFBP5 OGN PRG4 SPP1 TPT1
